Paper: PMC11484813
Source: Rummagene, which extracts columns of genes from supplementary tables. Genes are given as human symbols even where the study used another organism, and not in the table's order.

Column: 41419_2024_7133_MOESM3_ESM.xlsx-Supp_3-Supp_3_RNAs_differentially_expressed_between_DU145_radioresistant_and_DU145_cells
Genes (854): AAMDC, ABCB6, ABCC1, ABCC2, ABCC3, ACBD5, ACO1, ACOT9, ACSF2, ACSL1, ACSL3, ACSM3, ACTB, ADAM10, ADGRG2, ADGRG6, ADIRF, ADM, ADPGK, AGL, AGPAT2, AHCYL1, AK1, AKR1C1, AKR1C2, AKR1C3, ALCAM, ALDH3A2, ALDH3B1, ALDOC, ALKBH5, ALPP, ALX4, AMPH, ANAPC13, ANKRD1, ANKRD36B, ANXA1, ANXA2R, ANXA3, ANXA4, AOAH, AOPEP, AP1S1, AP4S1, APIP, APLP1, APLP2, APMAP, APOBEC3D, APOC1, AQP3, ARB2A, ARHGAP18, ARID1B, ARL17A, ARL3, ARPC1A, ARRDC3, ASPH, ATAD2B, ATG12, ATP1B1, ATP1B3, ATP5F1A, ATP5PF, ATP5PO, ATP6V1F, ATP8B1, ATPSCKMT, ATRX, ATXN10, B3GAT3, B4GALT1, B4GAT1, BACH1, BASP1, BCL2A1, BCL2L13, BFSP1, BHLHE40, BLOC1S1, BLVRB, BLZF1, BMAL1, BMERB1, BMP4, BNIP3L, BOLA3, BPGM, BPNT1, BRIX1, BUD31, BZW2, C18orf54, C1orf116, C2, C21orf91, C5orf34, C6orf141, CALM1, CALM2, CAMK2D, CAMLG, CAPN2, CAPZA2, CAPZB, CAT, CAV2, CAVIN2, CBLC, CBX5, CC2D2A, CCBE1, CCL20, CCNA1, CCND1, CCND3, CD24, CD274, CD59, CD63, CD68, CD74, CDA, CDC42EP1, CDK1, CDK5RAP2, CDK6, CDKN2A, CEBPD, CEMIP2, CENPQ, CENPS, CEP70, CEP95, CFAP251, CFAP298, CFAP299, CFB, CFL2, CHCHD1, CHCHD7, CHID1, CHP1, CHST12, CISD1, CKB, CKLF, CLDN1, CLDN10, CLDN12, CLIC1, CLIC2, CLPTM1L, CLU, CNFN, CNIH4, CNN3, COA6, COA7, COG5, COMMD2, COMMD3, COMT, COPG1, COXFA4L3, CPT1C, CPVL, CRB3, CRCP, CRIP1, CRISPLD1, CSF1, CSF2, CSNK2B, CSRP1, CST6, CT83, CTHRC1, CTSB, CTSD, CTSH, CTTN, CWF19L1, CXCL1, CXCL2, CXCL3, CXCL8, CXXC1, CYB5R2, CYBA, CYP4F11, CYP4V2, CYREN, DAB2IP, DAGLB, DAP, DAXX, DDB2, DDX18, DDX60, DECR1, DEFB1, DGKA, DHODH, DHRS3, DIRAS3, DLD, DMKN, DNAAF3, DNAJB4, DNAJB6, DNAJC12, DNM1, DNM2, DNMBP, DPAGT1, DPY19L1, DPYSL2, DRC12, DSG2, DTNA, DTX1, DYNLT2B, DYNLT3, EDIL3, EEF1A1, EEF1A2, EEF1AKMT1, EEF1D, EEF2, EFEMP1, EFNA2, EFNA5, EFR3B, EHF, EIF2B3, EIF2D, EIF3F, EIF3H, EIF6, ELF3, ELOVL5, ELP2, EMC1, EMC2, EMG1, EPAS1, EPCAM, EPDR1, EPG5, EPHX3, EPRS1, ERAP2, ERLN, ESF1, EVA1A, EXT2, F13A1, FABP6, FADS1, FAM111A, FAM120A, FAM167A, FAM234A, FAT1, FBP1, FBXL13, FBXO17, FBXW10B, FCMR, FERMT3, FEZ1, FHL2, FIS1, FKBP11, FKBP7, FMC1, FMN1, FNDC3B, FOSL1, FOXK2, FRMD6, FTH1, FTL, FXR1, FXYD5, FXYD6, FZD3, G0S2, G6PD, GAL, GALNS, GART, GBP1, GCNT3, GDI2, GFM2, GGH, GHITM, GINM1, GLG1, GLIPR1, GLOD4, GMPS, GNAI2, GNG11, GNPNAT1, GOLGA1, GOLIM4, GOT1, GPANK1, GPN1, GPN3, GPR87, GPX4, GPX7, GSKIP, GSR, GSTK1, GSTM3, GSTP1, GTF2IRD1, GTPBP2, GTPBP4, H2AZ1, HACD1, HAUS6, HEMK2, HERC4, HEXB, HHIPL2, HLA-DRA, HMGA1, HMOX1, HMOX2, HOXB7, HPF1, HSBP1L1, HSCB, HSP90B1, HSPA5, HSPB1, HYAL2, ICAM1, ICAM3, ID1, ID2, ID3, IER3IP1, IER5, IER5L, IFFO1, IFI27L2, IFIT1, IFIT3, IFITM2, IFNAR1, IFNAR2, IFT74, IFT81, IGF1R, IGFBP4, IGSF8, IKBKE, IL18, IL1R1, IL24, IL31RA, IL32, IL33R, IL6, IL7, IMPA2, INO80C, IQGAP2, ISG20, ISYNA1, ITGB5, ITPR1, ITSN1, JAK1, JUND, JUP, KANK2, KCNQ3, KDELR2, KDM5B, KIAA0930, KIF22, KIF5C, KIN, KITLG, KLB, KLF6, KLHDC1, KRABD1, KRCC1, KRT19, LAMB3, LAMC2, LAMTOR4, LAPTM4B, LAT2, LCN2, LDLR, LEMD2, LETM2, LGALS3, LGALS8, LITAF, LMAN1, LMO3, LOXL2, LPXN, LRIF1, LRP6, LRPAP1, LTB, LYPLAL1, MACO1, MAD2L1BP, MAL2, MAN1A2, MAN1B1, MAN2B2, MANBA, MANBAL, MAP2, MAP2K2, MAP3K20, MAP7D3, MAPK13, MAVS, MB, MBP, MBTPS1, MCFD2, MCL1, MDH2, MDK, MEAK7, MEGF9, MET, METTL17, METTL26, METTL3, METTL9, MFAP5, MFF, MICAL3, MID1, MINPP1, MIS18A, MKKS, MKRN2OS, MLLT11, MLPH, MNAT1, MOK, MPC2, MPHOSPH9, MPP1, MPRIP, MPV17, MPZL2, MRC2, MRPL28, MRPL36, MRPL39, MRPL52, MRPS10, MRPS18B, MRPS26, MRPS33, MRPS5, MT1E, MT1M, MT1X, MT2A, MTAP, MTDH, MTERF1, MUC1, MXD1, MYEOV, MYL12A, MYL12B, MYO1E, MYO5B, MYO6, MYPOP, NAA20, NAA38, NABP1, NAGLU, NAMPT, NAP1L1, NARS1, NCBP2AS2, NCEH1, NCOA4, NCOA7, NDUFA12, NDUFA5, NDUFA7, NDUFB2, NEDD4L, NFKBIZ, NINJ2, NME6, NOC3L, NOLC1, NPC2, NPR3, NQO1, NRBF2, NRBP1, NSFL1C, NUDT7, NUMB, NUP205, NUP210, NXN, OASL, OAT, OCIAD2, ODC1, OPTN, ORC5, OS9, OSGEP, OTUD6B, OXA1L, OXCT1, P3H4, P4HB, PABPC1, PADI2, PALLD, PAM, PAQR5, PBDC1, PCOLCE2, PCSK9, PDCD5, PDE4D, PDRG1, PDZK1IP1, PFKFB2, PFN1, PGD, PHF14, PHF5A, PHLDA2, PHLDB2, PHYHD1, PIGZ, PIK3R2, PIR, PITX1, PLAAT3, PLAU, PLAUR, PLD1, PLEK2, PLEKHH1, PLIN2, PLOD1, PLOD2, PLP2, PLPP4, PLXNB2, PMP22, PNPLA8, POLR1H, POLR2I, POLR2J, POLR3K, PON2, POP7, PPCDC, PPP1R11, PRAF2, PRDX5, PRELID3B, PRKAR1A, PRKCI, PRKDC, PRMT2, PRR13, PRSS23, PRSS3, PSENEN, PSMB8, PSMB9, PSMD9, PSME2, PSMG2, PSPH, PTGR1, PTPN1, PTPN20, PTPRE, PTPRS, QKI, QPRT, RAB18, RAB38, RAB3B, RAE1, RALB, RARRES1, RASD1, RASGRP3, RASL10A, RASL11A, RBBP8, RBM28, RBM33, RBM48, RBM7, RBMS2, RCAN1, RCHY1, RCN1, RDH10, RDH11, RHEBL1, RHOBTB3, RHOV, RHPN2, RIMOC1, RIMS2, RIOK3, RNASEH2C, RNF130, RNF212, RNF216, RNF34, RNLS, RPL21, RPL35A, RPL37A, RPL7L1, RPL8, RPN1, RPRD1A, RPS2, RPS20, RPS6, RPS8, RRP15, RRP1B, RSPO3, RSRC1, RSU1, RTF2, RTL8A, RTN3, RUBCNL, RXYLT1, S100A10, S100A11, S100A16, S100A4, S100P, SAA1, SAA2, SAMHD1, SARAF, SBDS, SCARB1, SCD, SCEL, SCFD1, SDC2, SDE2, SDF2L1, SDHAF3, SDHD, SELENOS, SEMA4B, SERPINA1, SERPINB7, SERPINB8, SESN3, SETD4, SFTA2, SFXN3, SGCE, SH3BGRL3, SHB, SHMT2, SIVA1, SKA1, SKAP2, SLC16A1, SLC1A3, SLC25A36, SLC26A2, SLC27A2, SLC37A4, SLC47A1, SLPI, SMARCD3, SMIM14, SMS, SNPH, SNRPD1, SNTN, SNU13, SNW1, SNX6, SOCS2, SON, SOX4, SPECC1, SPIDR, SPINK1, SPINK4, SPP1, SPRYD4, SPTBN1, SQOR, SREBF1, SRI, SRP9, SRPK1, SS18, STARD3NL, STC1, STING1, STK31, STMP1, STRADB, STX10, STYXL1, SULT2B1, SUMF1, SUPT16H, SWI5, SYNM, SYPL1, SYS1, SYTL2, TAF1A, TAGLN, TARS3, TATDN3, TBL1XR1, TERF2, TET2, TFB2M, TFPI2, TFR2, TGFA, TGFB2, TGFBI, TGFBR3L, THOC1, TIMM21, TIMP1, TIMP4, TKT, TKTL1, TLCD1, TLE4, TM4SF1, TMCC3, TMED9, TMEM128, TMEM14A, TMEM14B, TMEM14C, TMEM156, TMEM163, TMEM265, TMEM267, TMEM35B, TMEM41B, TMEM45B, TMEM50B, TMEM74B, TMEM98, TMSB4X, TNFAIP3, TNIP1, TNNC1, TNS3, TOB1, TOP1MT, TPD52, TPD52L1, TPD52L2, TRIM16, TRPM2, TSFM, TSN, TSNAX, TSPAN1, TSPAN3, TSTD1, TTC33, TUBA1A, TUSC3, TWF1, TXNDC9, TXNL4A, TXNRD2, UAP1, UBE2G2, UCHL3, UGDH, UNC93B1, UPF3A, UQCC5, UROD, UROS, USP16, USP22, UTP25, VAMP8, VARS2, VAV1, VCP, VEPH1, VMP1, VPS13A, VPS26A, VPS4B, VTN, VXN, WFDC3, WSB2, WWTR1, YWHAB, ZBED11, ZC3H12A, ZDHHC2, ZDHHC4, ZDHHC6, ZFP42, ZMYND8, ZNF138, ZNF22, ZNF24, ZNF695, ZNF880, ZNFX1, ZNG1E, ZNRD2, ZSCAN26

Column: 41419_2024_7133_MOESM3_ESM.xlsx-Supp_7-Supp_7_Common_RNA_differentially_expressed_between_DU145_RR_vs_DU145_cells_analysis_and_DU145_RR_miR200c-3p_vs_miR-neg
Genes (209): AAMDC, ABCB6, ABCC2, ADIRF, AKR1C2, ALDH3A2, ANKRD1, ANXA1, ANXA3, ANXA4, APLP2, ARL3, ARPC1A, ASPH, ATG12, ATRX, B4GAT1, BASP1, BCL2L13, BPNT1, BRIX1, C1orf116, CALM1, CBX5, CCL20, CD274, CD63, CDA, CDKN2A, CEP70, CFL2, CHCHD7, CLDN1, CLDN12, CLU, CNIH4, CNN3, COA6, COMMD3, COMT, COXFA4L3, CRB3, CRIP1, CSF1, CST6, CT83, DDX18, DECR1, DHRS3, DMKN, DNAAF3, DNAJB4, DNMBP, DPAGT1, DYNLT3, EEF1A1, EEF1D, EIF2D, EMC2, EMG1, EPCAM, EPDR1, EPRS1, FADS1, FAM120A, FMC1, FTH1, FTL, G6PD, GALNS, GGH, GHITM, GPR87, GPX4, GSTM3, GSTP1, GTPBP2, GTPBP4, HAUS6, HMGA1, HMOX1, HPF1, HSP90B1, HSPA5, ICAM1, ID1, ID2, IER3IP1, IGFBP4, IL18, IL24, IL6, INO80C, ISYNA1, KIN, KRT19, LAMC2, LAMTOR4, LETM2, LMO3, LRIF1, LRPAP1, MAL2, MAN1B1, MAP3K20, MCL1, MET, METTL17, MKKS, MOK, MPRIP, MPZL2, MRPL39, MRPS10, MRPS18B, MRPS33, MTDH, MXD1, MYL12B, NAA20, NAA38, NABP1, NAMPT, NARS1, NCOA7, NDUFA7, NDUFB2, NINJ2, NME6, NOC3L, NQO1, NRBF2, NRBP1, NUP210, NXN, OAT, OXCT1, PBDC1, PLAAT3, PLAUR, PLEKHH1, PLIN2, PLOD2, PMP22, POLR3K, PPCDC, PRDX5, PRELID3B, PSMB8, QKI, RAE1, RBMS2, RCAN1, RCHY1, RDH10, RDH11, RHPN2, RIOK3, RNASEH2C, RPL7L1, RPS2, RPS20, RPS8, S100A10, S100A4, SARAF, SBDS, SCD, SCEL, SCFD1, SEMA4B, SHMT2, SLC25A36, SMIM14, SNU13, SNW1, SPINK4, SPP1, SPRYD4, SRI, SRPK1, STC1, STRADB, STYXL1, SYNM, TATDN3, TKT, TLE4, TM4SF1, TMEM14A, TMEM35B, TMEM45B, TMEM50B, TMSB4X, TOB1, TSPAN1, TWF1, UAP1, UBE2G2, UCHL3, UGDH, UROD, UROS, VAMP8, VEPH1, VXN, WFDC3, ZDHHC4, ZNG1E
